Source: Rummagene, which extracts columns of genes from supplementary tables. Genes are given as human symbols even where the study used another organism, and not in the table's order.

Genes (5): STAT1, IRF3, IRF7, IRF9, IRF1
Column: 41375_2024_2303_MOESM1_ESM.pdf-0-HLA-E; 41375_2024_2303_MOESM1_ESM.pdf-0-HLA-E_1

Paper: PMC11286514
